Gene lists read by software from the paper's tables and supplementary files (Rummagene). Names were converted to human gene symbols, whatever the organism studied; row order is not kept.

Genes (6): JAZF1, KCTD15, TLCD5, GAPDH, HNRNPD, IRAK1
Column: 12015_2024_10685_MOESM1_ESM.docx-0-RNA

Paper: PMC11087353
